Paper: PMC9344645
Gene lists read by software from the paper's tables and supplementary files (Rummagene). Names were converted to human gene symbols, whatever the organism studied; row order is not kept.

Column: 13072_2022_460_MOESM11_ESM.xlsx-EARLI_Cord-ENSEMBL; 13072_2022_460_MOESM11_ESM.xlsx-EARLI_Cord-geneSymbol
Caption: methylated regions (DMRs) with p-value < 0.05 in each are summarized in Additional file **11**  Additional file 11. Supplemental Table 11. Differentially methylated region analysis for whole genome bisulfite sequencing data
Genes (24): RXFP2, PTGR3, SPON1, DUX4, DNAH2, MVB12B, MARCKS, AP2S1, PRDM8, TPPP, PDE6B, FZD1, GRAP2, WDR88, PCGF3, CDK20, GALNTL6, ZNF706, RHOU, ACAP1, SH3BP2, PAX7, ZFP37, GCSAML

Column: 13072_2022_460_MOESM11_ESM.xlsx-MARBLES_Placenta-ENSEMBL; 13072_2022_460_MOESM11_ESM.xlsx-MARBLES_Placenta-geneSymbol
Genes (99): PAX9, SOX14, SEMA6C, NCR2, FAM227B, UXS1, NFIC, CFAP410, ROPN1B, NPPB, NR5A2, OSBPL5, DBNL, RHBDF2, CDC34, SUB1, RTN4R, IL21R, ANO9, SGCD, TTLL2, SPPL2B, SASH1, SLC6A12, CPEB3, ST8SIA1, FBRSL1, TCF7L1, ZNF532, NCKAP5, CSRNP3, NRDE2, RHOBTB1, SYBU, SEC14L5, OR2W3, GSE1, SLC25A21, ALG10, ACVR2A, RBFOX1, DNAJC1, STK32B, PSTPIP2, GAL3ST3, PTPRO, PTPRN2, KIAA1549L, PRKACG, TBL1XR1, FSCN1, TTLL5, ATOH8, TBC1D2B, ZSWIM6, CRMP1, EVC2, EVC, FGFR3, LAMC3, CCDC179, TMTC1, AK8, MYH7B, TACC3, RPS6KA2, CDKN3, TMEM250, CHSY1, FZD9, SLC29A4, SV2C, FABP6, DNAH11, BCOR, TRIM54, C11orf87, ARL9, COLEC11, WDR53, UBAC1, OBSCN, ZFPM1, PCBP3, NOS1, MAP3K10, CDCA7L, ZNF496, BEGAIN, LRP1B, ADAMTS13, IL15, CCDC81, ZNF808, HAVCR2, CSMD1, GPR132, ADARB2, REC8

Column: 13072_2022_460_MOESM11_ESM.xlsx-MARBLES_Cord_HiSeq4000-ENSEMBL
Genes (206): TBC1D14, CHD1, SLX4IP, GSC, ERICH1, DISC1, ANO3, TLX3, ADCY2, BCL11B, RSPO3, RAB31, CBLN3, FMOD, PRKCH, ESPNL, BICD1, KLHDC4, PRR32, UGT2B10, SRRM1, NEURL3, EBF4, CYTH4, MYT1L, CENPF, PM20D1, PLEKHA6, CNTN6, PANX2, FGL1, NEGR1, ACAP3, COL8A1, CACNA1A, PINX1, GNG7, GABRB3, SIAH3, SYTL4, SNCA, KCNK2, ZNF765, UNCX, ASXL1, DNTTIP1, DAB1, MAGEC2, LEF1, MGAT4C, GFRAL, RDH14, GALNT17, CRISP2, IRS1, SPTLC2, OR9Q1, HAT1, PIPOX, NCEH1, AQP12A, REEP1, FGF12, DRD3, ISL1, PLCB1, ETS1, RGMA, TPSAB1, RAPGEFL1, GCK, TRIM6, VEGFA, APTX, CNBD1, NCR2, NDUFA10, RASGEF1B, DUSP22, CD1D, PSMC4, LIG1, GDA, ARMC9, SLCO3A1, AGAP1, ZKSCAN2, AGAP3, HIVEP2, PRF1, CNOT10, CA6, NCOR2, CPNE4, MAP4K4, CNTN5, GPAT4, LDHC, CSGALNACT1, FRMPD2, CDC16, DNER, THOC2, RAPGEF4, MYF6, DOK7, OSBPL7, WFDC3, FSCB, SULF2, TCF7, PGRMC1, MDGA2, SBK1, PCSK5, NLRP1, OPTC, FYB1, PTPN20, CPSF2, PLB1, TMEM132C, ADAMTSL2, TPRG1, NEK4, RPUSD4, NT5C1B, BTRC, REEP5, ZSCAN12, FPGS, RHOU, LAMC3, CFAP69, BCL2L13, LTBP2, RBM14-RBM4, RASA3, PLXND1, DNASE1, SYTL1, CXCR4, CSMD3, INHBA, HTR1E, CDH11, XKR3, OTOR, SLITRK1, FAM209B, NOG, MATN4, TMEM132B, ALKBH8, XPNPEP2, ANAPC10, BNIP3, ARPP21, CEACAM5, IGDCC4, KRT2, NUFIP1, POLR1E, EFNB1, PAK1, DMAC1, ASTN1, ACOT9, COL23A1, ZNF596, KLK8, TRPM2, TSN, ZNF774, OR5H6, KCNG2, CA8, FAM20A, TNNI3, FAM53A, NOVA2, BNIP3L, TMTC1, SCIN, DAB2IP, DLGAP4, BNC1, KIAA0319L, PARP11, MBP, SLC1A3, DCAKD, ZFP37, GSE1, MAP3K7, OR5H14, ZSWIM4, PROX1, MORF4L1, ADAMTS3, PLEK, CD27, KCNF1, CELA2A, ZNF496, NHLRC3

Column: 13072_2022_460_MOESM11_ESM.xlsx-MARBLES_Cord_HiSeq4000-geneSymbol
Genes (207): GSE1, CRISP2, WFDC3, PRF1, ETS1, MORF4L1, GFRAL, NDUFA10, CBLN3, UNCX, MAP4K4, FGF12, SPTLC2, SYTL1, AQP12A, TSN, NEGR1, PARP11, OSBPL7, GABRB3, KLHDC4, SYTL4, SIAH3, NOG, FRMPD2, IRS1, ARMC9, RAB31, SCIN, VEGFA, ERICH1, RPUSD4, CD27, DNTTIP1, BICD1, CENPF, RAPGEF4, TRPM2, CELA2A, SLITRK1, DNER, TPSAB1, ADCY2, UGT2B10, FGL1, PLXND1, THOC2, CNOT10, REEP5, PCSK5, GCK, PLCB1, ACOT9, BCL2L13, KLK8, FSCB, GSC, HIVEP2, DMAC1, SLC1A3, APTX, TMEM132C, PLB1, DCAKD, PGRMC1, BNC1, TRIM6, ZSCAN12, ALKBH8, ZNF774, GNG7, NCR2, ZNF765, ZNF496, NUFIP1, SULF2, PM20D1, ANAPC10, ZSWIM4, ADAMTS3, ADAMTSL2, TCF7, PAK1, NLRP1, CNBD1, TMTC1, RBM14-RBM4, PRRC2B, PROX1, BNIP3L, EBF4, DLGAP4, NCOR2, RDH14, HTR1E, CSGALNACT1, NEK4, ASTN1, MAGEC2, NEURL3, MDGA2, TPRG1, CNTN5, PRR32, DISC1, AGAP1, ZNF596, PLEKHA6, SRRM1, PTPN20, RHOU, POLR1E, MYF6, COL8A1, ISL1, FAM53A, ASXL1, ACAP3, KRT2, CACNA1A, PANX2, OPTC, FPGS, MBP, SNCA, CSMD3, DAB1, DUSP22, CA6, RASA3, LIG1, CXCR4, FAM20A, GPAT4, MAP3K7, KCNG2, GDA, DRD3, LTBP2, PLEK, CDC16, GALNT17, BTRC, TBC1D14, FYB1, IGDCC4, PRKCH, LAMC3, BNIP3, CEACAM5, PSMC4, MGAT4C, FAM209B, OR9Q1, CD1D, ESPNL, CNTN6, COL23A1, ARPP21, SLCO3A1, PINX1, CPSF2, OR5H6, RGMA, DOK7, NOVA2, SBK1, KCNK2, DAB2IP, BCL11B, RASGEF1B, EFNB1, SLX4IP, ANO3, CA8, PIPOX, KIAA0319L, CPNE4, TNNI3, XKR3, RAPGEFL1, TLX3, REEP1, HAT1, CDH11, MATN4, OTOR, INHBA, FMOD, LEF1, TMEM132B, DNASE1, CFAP69, NHLRC3, RSPO3, CYTH4, MYT1L, AGAP3, OR5H14, ZKSCAN2, ZFP37, LDHC, CHD1, XPNPEP2, NT5C1B, KCNF1, NCEH1

Column: 13072_2022_460_MOESM11_ESM.xlsx-Marbles_Cord_HiSeqX10-ENSEMBL; 13072_2022_460_MOESM11_ESM.xlsx-Marbles_Cord_HiSeqX10-geneSymbol
Genes (364): ARHGEF7, GFI1B, MOSPD1, ZAP70, PLA1A, TLR3, KSR1, ARHGAP44, PPP6R3, RBX1, ATG7, TBCA, TRAF3, TNK2, FERD3L, SPC24, LGI3, POU2AF2, FAM167A, TXLNB, IGF2BP3, HGF, LARS2, FRG2C, NYAP2, TMSB4X, SMG6, AKR1C3, PSMB7, CDT1, ZC3H12D, GTF2A1, EBF4, PRAG1, TTC7A, ATP5PO, ZMAT5, INPP5D, GRK2, IARS1, NPAS2, CD177, GPT2, ZFAND2B, PDLIM1, PLOD1, TRAF2, HOXB6, PRICKLE2, ARID1B, UBASH3A, FBXO15, TESMIN, IFI6, KAZN, PRKG2, CLIP2, GAL3ST1, FOXN3, WWOX, RAB2A, RPL27A, TANC1, RUFY4, COLEC11, NFX1, SCUBE1, FARS2, HCFC1, KIF1B, ATRNL1, TCF7, KCNT2, TRABD2A, MAP7D1, RALGAPA2, LOXL4, LTC4S, TNFAIP6, AP5B1, GNAQ, KCNA3, SH3RF3, KIF21B, ZXDC, RREB1, HLF, SLC39A11, BMPR1B, GLIS3, CDK5RAP2, SLC6A6, CDK20, SPATS1, HSD17B12, ABCA1, HNRNPL, ANKH, CACNA2D4, KIF2B, NHP2, PFKP, VAPA, LASP1, STARD8, CD40LG, SCARB1, LTA4H, DTNBP1, ATP6AP2, SEMA3E, CCND2, POMT1, NUP42, AGFG1, PXDN, ARID3A, NIPA1, CHD5, ARMCX2, SLC26A8, NOL4L, NCSTN, MBL2, CDC16, RIN3, MAF, CMYA5, FAM53B, KIRREL3, ARHGAP22, OLIG2, PDCD1LG2, RBBP8, FAM222A, INPP5K, TTC27, F11R, TBC1D2, TEDDM1, ACTR3, PPCDC, STK24, NFIX, MYBPC2, ZMAT1, MPRIP, ATG16L2, WDR27, SUFU, SLC2A5, KIAA1210, ZNF747, PPARGC1A, TCERG1L, UBE4B, USH1G, B3GAT2, TTLL4, PTPRS, CTSD, USP20, ATXN7L3B, TNNT1, MDGA1, LDLRAD4, FNBP1, MSMB, DTX1, FHAD1, ARNT2, YEATS2, TIMP2, VMA22, RHOA, TRIB1, ZNF646, ACAP1, TSNARE1, FHL3, ATOH8, MEGF6, TRIM71, SYNDIG1, AP4E1, CD247, SH3BP5, TF, PHACTR4, ASAP2, LRAT, RAI2, EVI5L, PAH, FAM90A1, MBNL1, TOR4A, SMAP2, GNG7, L3MBTL4, RXRA, PTGR3, ZNF428, DYNC2H1, BHLHE23, ATP2B3, UBE3C, ADAMTS8, TMEM185B, SASH1, ARX, PRDM8, UPK3A, TFDP1, SEPTIN9, HOXB7, RSRC2, TTC22, PELI2, CDH3, PARP16, LCN2, ZNF595, CENPVL2, METAP1D, DIP2A, TMEM150B, MUC5B, TRPC3, PFKFB3, SLC5A10, CPT1A, CNKSR2, GSE1, RASSF3, WWC3, ITPKB, CALN1, SUN2, GRAMD4, SNCB, TNFRSF1B, MPPE1, PCSK2, GCNT2, GALNTL5, SLC7A10, KCNJ6, PTGES, PHKA2, FOXI2, MTMR12, PHLPP1, PTK7, SULF2, OLFM1, RIMBP2, NDUFV2, GRIK4, DCAF13, YJU2, NDUFS2, CNTN5, PSTPIP1, FAIM, COL9A3, MTAP, RNASET2, PRR5L, BEX4, MECR, CCER2, SLC12A9, NPAS3, BCL11B, NT5DC3, ARL3, SOX18, SMARCD3, NIPA2, WDR1, PGS1, FTCDNL1, CCDC42, ZNF589, PRDM15, ARHGAP4, PNPLA2, ANAPC5, UBR4, ELF4, ZIC3, PLCG2, NKX1-1, CASTOR1, PEX11G, PRMT8, CUL2, TDP1, PACSIN2, FGFBP1, CLMN, GNG2, SHROOM2, CDK6, TNFSF12-TNFSF13, PPP1R14C, FCGR2A, DAB1, TMEM63A, SP4, MMP13, BRD1, DHRS7B, PDGFA, RASSF5, ERN1, PUS10, PPP4R1, TOMM7, DIP2C, STARD10, ANAPC10, RGMA, DAPK1, CDH2, TMEM11, PEAR1, ERLIN1, KCNAB3, FBXW10B, EXOC2, LRFN1, HTT, TECPR2, ROR2, DAZAP2, SELENOM, ZNF710, CSNK2A2IP, CHST15, UBE2R2, SEL1L2, VAT1, RPS6KA6, MYL10, ZNF143, SLITRK2, GSN, SDK2, FOXO6, CHAF1A, ABL2, KLHL15, PARVB, PIWIL1, PDGFRA, EMILIN1, SLIT2, SUPT5H, DAAM1, SAMD3, KIAA0930, TLE3
